Gene lists read by software from the paper's tables and supplementary files (Rummagene). Names were converted to human gene symbols, whatever the organism studied; row order is not kept.

Genes (5): CYP2D6 CYP1A2 CYP2C19 CYP2C9 CYP3A4
Column: 43440_2020_Article_89.nxml--Enzyme
Caption: in human liver microsomes and human cDNA-expressed CYP enzymes (Supersomes) are shown in Table **2**  The IC50 values obtained for the asenapine inhibition of cytochrome P450 enzyme activities in vitro in human liver microsomes and human cDNA-expressed CYP enzymes (Supersomes)Liver microsomesCYP1A2CYP2C9CYP2C19CYP2D6CYP3A4

Paper: PMC7329795
